Source: Rummagene, which extracts columns of genes from supplementary tables. Genes are given as human symbols even where the study used another organism, and not in the table's order.

Genes (8): CYP2D6, GSTT1, CYP3A5, CYP3A4, GSTM1, GSTP1, CYP2B6, CYP2C9
Column: bcr2570.nxml--Gene_Clinical
Caption: models that included the collapsed dichotomous CYP2B6, CYP2C9, and GSTP1 variables, as well as CYP3A**4**  Multivariable cox regression model for DFSCYP2B6CYP2C9CYP2D6CYP3A4CYP3A5GSTM1GSTT1GSTP1Lymph nodeTumor sizeAgeERPRRaceArm

Paper: PMC2917014
